Source: Rummagene, which extracts columns of genes from supplementary tables. Genes are given as human symbols even where the study used another organism, and not in the table's order.

Genes (12): BNIP3, CAMK2B, CREB1, FIS1, HIF1A, HPRT1, MFF, MFN2, MTOR, OPA1, PINK1, UCP2
Column: 41398_2017_89_MOESM2_ESM.docx-0-Table_S1_List_of_primer_sequences_used_for_real_time_polymerase_chain_reaction_analysis_F_Forward_R_Reverse
Caption: using online Real time polymerase chain reaction (PCR) tool from IDT DNA (www.idtdna.com/scitools/Applications/RealTimePCR/). Table **S1**  Table S1

Genes (12): CREB1, FIS1, MAP1LC3A, MFN2, OPA1, PINK1, PTEN, SIRT1, SIRT3, SLC25A5, SOD2, UCP2
Column: 41398_2017_89_MOESM5_ESM.docx-0-Table_S3_Statistical_results_of_Gene_Expression_Comparisons
Caption: expression as a result of BT concentration and across LCL groups separately (see Table **S4**)  Table S4

Paper: PMC5804031
